Paper: PMC10312734
Gene lists read by software from the paper's tables and supplementary files (Rummagene). Names were converted to human gene symbols, whatever the organism studied; row order is not kept.

Column: media-1.xlsx-GSE33000-Gene_symbol_1
Caption: infection causes profound transcriptomic changes in comparson to the AD patient cohort (Figure 1, **Supplementary file 1**)
Genes (654): A4GALT ABCA1 ACKR1 ACOT7 ACSL5 ACTN2 ACTR3B ADAM33 ADAMTS9 ADCYAP1 ADD2 ADH1A ADH1B ADM ADORA3 ADTRP AEBP1 ALOX5AP ALX3 ANGPT2 ANGPTL4 ANK3 ANKRD39 ANXA2 APOD APOLD1 AQP4 ARHGAP20 ARHGEF9 ARL4C ARPP19 ARPP21 ATCAY ATF7IP2 ATL1 ATOH8 ATP1A3 ATP1B1 ATP2B1 ATP2B2 ATP6V1A ATP6V1B2 ATP8A2 ATRNL1 B3GALT2 B4GALT1 B4GALT6 BAG3 BCL3 BCL6 BDNF BEX1 BEX2 BEX5 BMP4 C10orf105 C1QA C1QB C1QC C1QL3 C1QTNF4 C1R C1S C1orf162 C20orf141 C3 C3AR1 C4A C4B C5AR1 C7 CA10 CA4 CACNB2 CADPS CALB1 CALM3 CAMK4 CAP2 CARTPT CASP1 CASP7 CBLN2 CBLN4 CCKBR CCL2 CD14 CD163 CD200 CD300A CD44 CD59 CD74 CD93 CDA CDC42 CDH13 CDH8 CDK2 CDK5R2 CDKN1A CEBPB CEBPD CES1 CFB CFH CFHR1 CFI CHGB CHI3L1 CHI3L2 CHML CHN1 CHRM3 CHST3 CIDEA CIRBP CKMT1B CLEC2B CLEC5A CLIC1 CLTA CLU CMAS CNKSR2 CNN2 CNTN4 CNTNAP2 COL6A3 COL8A1 COL8A2 CORT CP CPVL CPZ CRABP1 CRB2 CREG2 CRH CRHBP CRYAB CRYM CSF1R CTSC CTXN3 CXCL1 CXCR4 CYBRD1 CYP1B1 CYP26A1 CYP4B1 DCLK1 DDIT4 DDIT4L DDN DDX3Y DEFB1 DIRAS2 DLEC1 DLEU7 DLG3 DLX1 DMXL2 DPP6 DRD1 DSP DTNA DUSP1 DUSP4 DYNC1I1 EBI3 EGR1 EGR2 EGR3 EGR4 EIF4A2 ELAVL2 ELMOD1 EMP1 EMP3 EMX2 ENC1 ENSA ENTREP1 EPB41L3 EPCIP EPHA2 EPHA4 ERICH3 EVA1B F13A1 FAM107A FAM163A FAM167B FAM20A FAM234B FAM3C FAM89A FBLN7 FBXO16 FBXO9 FBXW7 FCER1G FCGBP FCGR2A FCGR2B FCGR3A FERMT3 FFAR4 FGF12 FGF13 FGF14 FGF2 FGFRL1 FGL2 FKBP5 FMOD FNDC9 FOXC1 FOXJ1 FPR1 FREM3 FRMPD2 FRMPD4 FRRS1L FSTL1 FXYD5 FYB1 FZD7 GABRA1 GABRA5 GABRB3 GABRD GABRG2 GAD1 GAD2 GADD45B GAP43 GAS1 GBP2 GDAP1 GEM GJA1 GJA4 GLRA2 GLRB GNB5 GNG2 GNG3 GOT1 GPR146 GPR158 GPR183 GPR4 GPRASP1 GPSM3 GRIA2 GRIK2 GRP GSG1 GUCY1B1 GYPC H1-2 H2BC5 HAPLN1 HCK HCN1 HGF HIF3A HILPDA HLA-DMB HLA-DPA1 HLA-DRA HLA-DRB3 HPRT1 HSD11B2 HSD17B12 HSPA12A HSPA1A HSPB3 HTR2A HVCN1 ID3 IER3 IFI30 IFITM1 IFITM2 IFITM3 IGF1 IGF2 IL17RB IL18 IL18R1 IL18RAP IL1R1 IL1R2 IL4R IL6 IP6K3 IRAG1 IRX3 ITGA5 ITGB2 ITPKB JPT1 KALRN KANK2 KCNA4 KCNC2 KCNIP1 KCNIP4 KCNJ3 KCNK1 KCNS2 KCNV1 KDM5D KHDRBS2 KIFAP3 KLC1 KLF15 KLK5 KRT5 LAMP5 LAPTM5 LAT2 LATS2 LCP1 LDB2 LHFPL2 LILRA2 LILRB3 LIMK2 LMO3 LRATD1 LRP10 LRP4 LRRC32 LRRTM1 LRTM2 LTBR LTF LYZ MAFF MAL2 MAP1B MAP2 MAP2K1 MAP7D2 MARCO MARK1 MCEMP1 MCHR2 MCPH1 MCTP1 MFSD1 MIA MICA MICALL2 MID1IP1 MLIP MLLT11 MLPH MOAP1 MPZL2 MRC1 MRGPRF MS4A14 MS4A4A MS4A6A MS4A7 MSR1 MSX1 MT1A MT1E MT1F MT1G MT1H MT1M MT1X MT2A MYOF MYOT MYT1L NACC2 NAP1L5 NBEA NCALD NCF2 NCF4 NECAP1 NECTIN3 NEFL NEFM NEGR1 NEK2 NELL1 NELL2 NETO2 NEUROD6 NFATC2 NFE2 NFKBIA NKIRAS1 NLK NME5 NMNAT2 NMS NMU NPTN NPTX1 NREP NRG1 NRIP3 NRN1 NRSN1 NRXN3 NSG1 NSG2 NUPR1 NWD2 NXPH1 OCA2 OGN OLAH OLFM1 OLFM3 OLFML2A OR7A5 OXR1 PAK1 PAK3 PALLD PARM1 PCDH19 PCDH8 PCK1 PCLO PCMT1 PCP4 PCP4L1 PCSK1 PDK4 PDLIM1 PDLIM4 PECAM1 PENK PF4 PHYHD1 PIK3AP1 PITHD1 PLA1A PLA2G2A PLAAT4 PLEKHA4 PLK2 PLPPR4 PLTP PNOC PPBP PPEF1 PPFIA2 PPM1E PPP4R4 PRDM6 PRELP PRMT8 PROK2 PRPH2 PRPS2 PTGDS PTP4A1 PTTG1IP PVALB PXN PYGL QPCT RAB13 RAB20 RAB27B RAB3B RAB3C RAN RANBP3L RASGRP1 RASL10A RASSF5 RBFOX1 RBFOX2 RBM3 RBP4 RCAN2 RELL1 REPS2 RFPL1 RFX4 RGS1 RGS4 RGS7 RGS7BP RHBDF2 RIMBP2 RIMS1 RIT2 RNASE2 RNASE3 RNF150 ROBO2 ROM1 RPH3A RPS4Y1 RTEL1 RTN1 RTP1 S100A10 S100A11 S100A12 S100A4 S100A8 S100A9 S1PR3 SCG2 SCG3 SCG5 SCIN SCN2A SCN3B SCN8A SECTM1 SELL SERPINA3 SERPINA5 SERPINH1 SERPINI1 SGK1 SH3GL2 SIDT1 SIX1 SLC10A4 SLC13A4 SLC14A1 SLC16A9 SLC1A3 SLC22A2 SLC26A2 SLC2A5 SLC32A1 SLC38A2 SLC39A10 SLC39A12 SLC4A10 SLC4A11 SLC52A3 SLC60A1 SLC6A20 SLC7A2 SLC7A7 SLCO4A1 SLITRK5 SLN SMAD6 SMIM3 SMIM43 SNAP25 SNAP91 SNURF SOWAHB SPON2 SPTLC3 SRD5A1 SRGN SRPX2 SST SSTR1 ST6GALNAC5 STAB1 STAR STAT4 STEAP4 STMN2 STOM STX11 STYK1 SV2B SVOP SYN2 SYT1 SYT13 SYTL4 TAC1 TAC3 TAFA1 TAFA2 TAGLN TAGLN2 TASP1 TBC1D9 TBR1 TBX15 TBXAS1 TCIRG1 TGFBR3 TGIF1 THRB THSD4 TIMP1 TLN1 TLR2 TM4SF1 TMEFF1 TMEM130 TMEM176A TMPRSS3 TMPRSS5 TMSB4Y TMT1B TNFRSF10B TNFRSF10D TNFRSF11B TNFRSF12A TNFRSF1A TNFRSF1B TNFRSF6B TOMM20 TOX TPBG TPD52L1 TREM2 TRIP10 TSPAN13 TUBB2A TUBB6 TUSC3 TXNIP TYROBP UBASH3B UBE2T UBE2V2 UCHL1 UNC5D USP9Y UTY VCAM1 VGF VIM VIP VSIG4 VSNL1 VWC2 YBX3 YWHAG YWHAH ZFP36L1 ZIC1 ZIC2

Column: media-1.xlsx-GSE48350-Gene_symbol_1
Caption: infection causes profound transcriptomic changes in comparson to the AD patient cohort (Figure 1, **Supplementary file 1**)
Genes (1474): A2ML1 AAGAB ABCC12 ABCC4 ABHD11 ABHD15 ABHD3 ACAD9 ACP2 ACSL1 ACSL6 ACTC1 ACTL6A ACTR10 ACTR1B ACTR3B ACVR2A ADAM11 ADAMTS8 ADAMTSL1 ADARB2 ADCK2 ADCY1 ADCYAP1 ADD2 ADGRB2 ADGRE2 AFAP1L2 AFF3 AFG2B AGAP2 AGBL5 AGFG2 AGK AGPAT1 AGPAT3 AGTRAP AHNAK AIG1 AK8 AKAP10 AKAP5 ALDOA ALKAL2 ALKBH6 ALOX15B ALS2 ALS2CL ANAPC15 ANAPC16 ANKFN1 ANKHD1 ANKIB1 ANKRD13D ANKRD22 ANKRD39 ANKRD40 ANKRD9 ANKS6 ANLN ANXA11 AP2A2 AP3M2 AP4S1 APEH AR ARAP1 ARF3 ARF5 ARHGAP20 ARHGAP30 ARHGAP5 ARHGDIA ARHGDIG ARHGEF6 ARHGEF7 ARHGEF9 ARID2 ARK2C ARK2N ARL4D ARL6IP6 ARMC12 ARPC2 ARPC4 ARPC5L ARPP21 ARSG ART5 ASAH1 ASB2 ASB6 ASGR2 ASIC2 ASL ASMTL ASPDH ASPHD1 ASS1 ASXL1 ASXL2 ATAD2B ATCAY ATG7 ATM ATP11C ATP2B3 ATP5F1C ATP5F1D ATP5IF1 ATP5MC1 ATP5MC3 ATP5PB ATP6V0E1 ATP6V0E2 ATP6V1D ATP8A2 ATXN1 ATXN10 AZGP1 AZI2 AZIN1 B3GNT5 B4GALNT1 B4GALT7 BABAM2 BARD1 BARX2 BATF3 BAZ1A BAZ2A BBOF1 BBS4 BBX BCKDK BCL11A BCL2 BCL2L11 BCR BDH1 BDH2 BDNF BEND5 BEND7 BEX3 BFSP1 BHLHE41 BIN2 BMP2K BMP8A BMPR1A BOLA3 BRAF BRD3OS BRD9 BRINP1 BRINP2 BRK1 BRPF3 BTBD9 BTG1 BTK BZW2 C14orf132 C17orf58 C1QTNF4 C1orf115 C1orf56 C20orf141 C2CD4C C3orf80 C5AR1 CA10 CA11 CA12 CA2 CA4 CA5A CABP1 CACNA1B CACNA1H CACNB1 CACNG2 CACNG3 CACNG8 CALD1 CALN1 CAMK2N1 CAMK4 CAMKK2 CAP2 CAPN1 CAPN2 CAPN5 CAPNS1 CAPS CARD8 CASP4 CASP7 CBFA2T2 CBS CBX6 CCDC121 CCDC157 CCDC160 CCDC184 CCDC40 CCDC88A CCKBR CCND2 CCNG1 CD163 CD2 CD2AP CD2BP2 CD33 CD37 CD44 CD58 CD74 CD84 CD86 CDC123 CDC14A CDC37 CDC40 CDC6 CDH22 CDIP1 CDK16 CDK2 CDK20 CDK2AP1 CDK5R2 CDKN2C CELF5 CELF6 CENPF CEP152 CEP350 CEP43 CES2 CETN2 CFAP221 CFAP263 CFAP410 CFAP44 CFAP53 CFAP73 CFAP96 CFLAR CGN CGREF1 CHAF1B CHCHD2 CHCHD6 CHCHD7 CHD1 CHD1L CHD5 CHDH CHID1 CHLSN CHML CHMP6 CHRM1 CHRNB2 CHST3 CHST8 CINP CIRBP CISD1 CKB CLBA1 CLCA4 CLDN9 CLEC4E CLEC7A CLIP3 CLMN CLSTN2 CLVS1 CMTM3 CNPY2 CNTLN COG1 COL13A1 COL26A1 COPG1 COPS7A COPS8 COQ4 COQ7 CORO2A CORT COX5A CPLX2 CPM CPNE5 CPNE6 CPQ CR1 CREB3L1 CREBBP CREBRF CRHR1 CRIP2 CRMP1 CROT CRY1 CRY2 CRYM CSF2RA CSF2RB CSF3R CSTA CSTF2 CTBP1 CTH CTNNBIP1 CTSS CTTN CTXN1 CUL2 CUL4A CXCL16 CXCR4 CXCR6 CYP26B1 CYP39A1 CYP46A1 CYRIA CYTL1 DCAF11 DCAF4 DCAF6 DCBLD1 DCBLD2 DCLRE1C DCT DCTN1 DCTPP1 DDA1 DDB1 DDHD1 DDIT4 DDIT4L DDOST DDX10 DDX54 DENND6B DEPDC5 DGKH DGKZ DHDDS DHRS11 DHRS7B DHRS9 DHX57 DIAPH2 DLC1 DLK1 DLK2 DLL1 DLL3 DMAC1 DNAAF10 DNAAF8 DNAJB6 DNAJC3 DNAJC30 DNAJC5 DNAL4 DNM1L DOCK11 DOCK5 DOCK8 DPCD DPF3 DPP6 DPY19L2 DPY19L4 DPYSL4 DR1 DRAM1 DSCC1 DSE DTX3 DUS2 DUSP16 DUSP2 DUSP28 DUSP6 DVL2 DYNC2LI1 DYRK1B DYRK3 EBI3 EDN3 EEF1AKMT2 EEF1AKMT3 EFHD1 EGR1 EGR4 EIF2S3 EIF3K EIPR1 ELAPOR1 ELF1 ELFN1 EMC1 EMC3 EMC9 EMP3 EMX2 ENAH ENGASE ENSA ENTPD1 ENTPD6 EOLA1 EOLA2 EPB41 EPCIP EPHA10 EPOP ERBIN ERI3 ESYT2 EVI2B EVL EXO5 EXOC7 EXOSC5 EXOSC6 EXOSC9 EXT1 EXTL1 EZH1 F7 FAM114A2 FAM162A FAM163A FAM170A FAM174B FAM181B FAM204A FAM20C FAM78B FANK1 FARSB FASTKD2 FBRS FBRSL1 FBXL4 FBXO10 FBXO42 FBXO7 FBXO8 FBXO9 FBXW2 FBXW7 FCGR2A FCGR2C FCHSD1 FCHSD2 FDFT1 FDX2 FGD4 FGFR1OP2 FHAD1 FHIP1B FHIT FIBP FIP1L1 FLCN FLOT2 FLYWCH1 FMO5 FNDC4 FNDC5 FNIP1 FOXN3 FOXO1 FOXP1 FPGS FXYD7 G3BP1 GAB1 GABRD GABRG3 GABRQ GAL3ST3 GALNT11 GALNT17 GALNT2 GANC GARIN5A GAS7 GCNT1 GEM GFAP GFOD2 GFRA2 GFUS GGCX GIMAP2 GIPC3 GKAP1 GLDC GLI2 GLT1D1 GLT8D2 GLYR1 GNA13 GNAO1 GNAS GNG12 GNG3 GNG4 GNL1 GNRH1 GOLGA8A GON4L GPAA1 GPATCH2 GPC1 GPCPD1 GPHN GPM6A GPR21 GPRC5B GPRIN1 GPSM3 GRIA3 GRIK1 GRIPAP1 GRM2 GSN GSS GSTA4 GSTO2 GTF2A2 GTF2F1 GTF3A H2AC6 H2AC8 H2BC21 H2BC5 H4C8 HAPLN1 HAPSTR1 HAS1 HAVCR2 HBP1 HDAC9 HDGFL3 HECTD2 HECW1 HECW2 HERC4 HES4 HEXD HEY2 HLA-DMA HLA-DRA HLA-DRB1 HLTF HMBOX1 HMG20B HMGB3 HNRNPA2B1 HNRNPA3 HNRNPH3 HNRNPR HOXA7 HPCA HPCAL4 HR HRAS HRK HSD11B1L HSD11B2 HSD17B1 HSD17B8 HSPA12A HSPB3 HSPBP1 HTR2A ICA1 ICAM5 IFNAR1 IFNLR1 IFT140 IFT22 IFT54 IGF1 IGF1R IGSF3 IKBKB IKZF1 IL10RA IL12RB1 IL12RB2 IL13RA1 IL15 IL17RA IL17RB IL1R2 IL2RG IMMT IMP4 IP6K3 IQCK IQGAP1 IQSEC2 IRF7 IRGQ ISG20 ITFG1 ITGAL ITGB5 ITGB8 ITPKB ITPR2 ITPRID2 ITSN1 ITSN2 JADE1 JCAD JMJD4 JMJD6 KALRN KANSL1L KCNE4 KCNF1 KCNH3 KCNIP3 KCNJ10 KCNK3 KCNK4 KCNS2 KCTD13 KCTD17 KHK KHNYN KHSRP KIAA1217 KIAA1958 KIF13A KIF17 KIF1C KIF25 KIF3B KIF5B KIZ KLF15 KLF3 KLHDC4 KLHL11 KLHL21 KLHL22 KLHL24 KLHL6 KLK4 KLK7 KRABD5 KTN1 KYAT3 LAMP2 LANCL2 LARP1B LARP4B LARP7 LASP1NB LATS2 LCLAT1 LCN2 LEAP2 LETMD1 LGALSL LGI2 LHX6 LIAT1 LIFR LILRA5 LIMD2 LIN7B LINGO1 LINGO2 LMO1 LMO4 LNP1 LOC730098 LPAR2 LPCAT2 LPIN1 LRATD1 LRATD2 LRCH4 LRFN2 LRP4 LRP5 LRRC20 LRRC73 LRTM2 LSS LTV1 LUC7L LUZP2 LY6E LYPD8 LYRM9 LZTFL1 MACROD2 MADD MAGED1 MAGI1 MAGOHB MAK16 MAL2 MALSU1 MALT1 MAML1 MANBA MANBAL MANEAL MAP1LC3A MAP2K2 MAP3K12 MAP3K3 MAP3K7 MAP4K4 MAPKAPK2 MARK1 MAST3 MBD2 MBLAC2 MBNL1 MBTD1 MCHR1 MCM4 MCM7 MDH1B ME2 ME3 MEAF6 MECR MED13 MED13L MEF2D MEIS3 MESD METTL26 MFAP3L MGARP MICAL2 MICOS13 MID1IP1 MIEF2 MILR1 MITF MKLN1 MKS1 MLIP MLLT3 MMD MMP24 MOB1A MORN4 MPND MPPED2 MPZ MRPL1 MRPL2 MRPL28 MRPL38 MRPL55 MRPS16 MRPS18A MRPS25 MRPS5 MS4A6A MSANTD1 MSL1 MSR1 MSTO1 MT1F MT1G MTCH2 MTCL2 MTF1 MTFMT MTHFD2L MUC4 MYG1 MYL12B MYL5 MYO16 MYOD1 MYOT N4BP2L1 N4BP2L2 N4BP3 NAA16 NAA20 NABP1 NACC2 NALF1 NAP1L4 NAPA NAT1 NAT14 NCAPH2 NCF2 NCR3LG1 NDE1 NDFIP1 NDRG4 NDUFA13 NDUFA7 NDUFAF5 NDUFV1 NECAB3 NECTIN3 NECTIN4 NEO1 NEURL1 NEUROD6 NFASC NFATC1 NFATC2 NFATC3 NFKB1 NHLH2 NHP2 NIPBL NIPSNAP1 NIT1 NKX6-3 NLE1 NME1 NMNAT2 NOS1 NOS2 NPC1 NPDC1 NPFF NPM2 NPTXR NREP NRN1 NRSN1 NRSN2 NRXN3 NSFL1C NTMT1 NTRK2 NUB1 NUCB1 NUMBL NUP188 NUP88 NUP93 NXNL2 OAZ3 OBSL1 OCIAD1 ODF2L OGFOD1 OGFOD3 OLFM1 OLFM3 ONECUT3 OPA1 OPCML OR7A5 ORAI1 OSER1 OSTF1 OTUD7B OVOL1 P2RX7 P3H2 PABIR2 PACRG PACSIN1 PAK1 PAK2 PAK6 PAM PANK2 PAPOLA PAQR9 PARM1 PARVB PAXBP1 PCBP3 PCDH12 PCMTD2 PCSK1N PCYOX1L PDCD2 PDE2A PDIA3 PDK2 PDLIM4 PDS5B PDXDC1 PDXK PELI1 PELI2 PEX11G PGAM5 PGM2L1 PGM3 PHEX PHF11 PHF19 PHF21B PHLDA3 PHYHD1 PHYHIP PIANP PIAS2 PIEZO2 PIGV PIGZ PIK3CG PIK3R5 PIM2 PIN1 PINK1 PKD2L1 PLAA PLBD1 PLCB1 PLD3 PLEKHA7 PLEKHF2 PLK2 PLOD3 PLPP1 PLPPR2 PLRG1 PLSCR4 PLXDC2 PLXNA3 PLXNB1 PLXNC1 PNISR PNMA3 PNOC PNPT1 PNRC1 POGK POLR3C POMC POP4 PORCN POU3F1 POU3F3 PPARA PPBP PPCS PPDPF PPEF1 PPIH PPM1D PPM1L PPME1 PPP1R11 PPP1R7 PPP2R1A PPP2R3C PRAG1 PREX1 PRKCG PRKD3 PRKX PRMT2 PRMT8 PRP4K PRPF19 PRPF40A PRR16 PRRG4 PRRT2 PSEN2 PSMA3 PSMA5 PSMB3 PSMG1 PSMG4 PSTK PTAFR PTGS1 PTH2 PTP4A1 PTPN21 PTPN3 PTPN5 PTPRC PTPRN PTPRR PVR PYCR3 PYM1 QDPR QRICH2 QTGAL R3HDM1 RAB11A RAB12 RAB27A RAB29 RAB2A RAB35 RAB36 RAB3A RAB3C RAB40C RAB9A RAD1 RAE1 RAP1A RAP1GAP RASAL2 RASL10A RASSF8 RBBP4 RBFOX1 RBM17 RBM24 RBM3 RBM47 RBM4B RBM6 RCHY1 RELA RER1 RESF1 REST RET REV3L REX1BD RFC3 RFTN2 RFXAP RGCC RGS7 RHCG RHEBL1 RHOBTB2 RHOBTB3 RHOQ RICTOR RIIAD1 RIMS1 RIN2 RIPOR3 RIT1 RMP64 RNASE6 RNASET2 RNF10 RNF112 RNF114 RNF144B RNF181 RNF187 RNF213 RNMT RO60 ROBO2 ROCK1 RPH3A RPS27L RPS6KA1 RPS6KL1 RPUSD3 RRP7A RTBDN RTF1 RTF2 RTL8C RTN4R RTN4RL1 RTN4RL2 RUNX3 RUSF1 S100A12 S1PR3 SALL1 SAMD10 SAMSN1 SAP30L SART1 SASH1 SCAF4 SCAMP1 SCG3 SCN2B SCN3B SEC22A SEC22C SEH1L SELENOH SELPLG SEMA5B SERPINA5 SERPINF2 SEZ6 SEZ6L SEZ6L2 SFT2D2 SFTPC SFTPD SGPL1 SGSM1 SH2D5 SH3BGRL2 SHF SHISAL1 SIRAL2 SIRT1 SIVA1 SLC16A14 SLC16A6 SLC1A7 SLC20A1 SLC22A23 SLC22A31 SLC25A26 SLC25A27 SLC25A30 SLC25A46 SLC26A9 SLC30A3 SLC35B1 SLC35G1 SLC38A2 SLC39A3 SLC41A3 SLC43A3 SLC44A5 SLC45A1 SLC5A3 SLC67A1 SLC6A17 SLC6A7 SLC7A4 SLC7A7 SLC7A8 SLC7A9 SLC8A1 SLC8A2 SLC8A3 SLCO1A2 SLIT1 SLIT3 SLN SMAD3 SMAD5 SMARCA4 SMIM10L1 SMIM10L2A SMUG1 SNAP23 SNAP29 SNCB SNRK SNRNP48 SNX21 SNX3 SOCS4 SORBS2 SORCS3 SOWAHC SOX13 SOX2 SP1 SP110 SP3 SPAG7 SPATA13 SPATA21 SPATA2L SPATA33 SPCS1 SPEF1 SPINT2 SPOUT1 SPP1 SPR SPRYD3 SPTBN1 SPTBN2 SREBF1 SRGAP1 SRGAP3 SRM SRP72 SRPRB SRSF1 SRSF11 SRSF12 SSBP4 SSTR1 ST14 ST3GAL2 ST3GAL3 ST6GAL2 ST6GALNAC3 ST6GALNAC4 ST8SIA5 STAG1 STAG2 STARD3 STMN3 STOML1 STRIP2 STS STUM STX1A STXBP5L STYK1 SULF1 SULF2 SUMF2 SUSD4 SVOP SWAP70 SYMPK SYNCRIP SYNE1 SYNGR1 SYNPO2 SYT5 SYT7 SYTL2 SZT2 TAB2 TAB3 TAC1 TACC1 TACO1 TADA2A TAF3 TAF7L TAGAP TAL1 TAMALIN TARBP1 TASP1 TATDN2 TBC1D22B TBC1D24 TBC1D8B TBL1X TBL3 TCEA2 TCEAL2 TCEAL9 TCF12 TCF25 TCP11L2 TCTA TCTN3 TDRD6 TEAD1 TEAD2 TEAD4 TENM2 TERF2 TESC TEX10 TFDP2 TFEC TGIF1 THAP2 THEM6 THNSL1 TIMM10 TIMM17A TIMM50 TIMM8B TJP2 TLN2 TLR5 TLR7 TM2D1 TM7SF2 TMC6 TMC8 TMCC2 TMED4 TMED5 TMEM107 TMEM121 TMEM121B TMEM132A TMEM132D TMEM141 TMEM160 TMEM163 TMEM165 TMEM169 TMEM17 TMEM198 TMEM205 TMEM242 TMEM38A TMEM39A TMEM59L TMEM70 TMEM8B TMEM9 TMF1 TMPRSS5 TMPRSS6 TMX1 TNFAIP3 TNFAIP6 TNFRSF10B TNPO1 TNRC6B TNS1 TOM1L1 TOR1A TOR1AIP1 TP53I11 TP53INP1 TPGS2 TPK1 TPM1 TPR TRAF4 TRAP1 TRAPPC10 TRAPPC2L TRAPPC6A TRAPPC9 TRIM13 TRIM22 TRIM37 TRIP10 TRPC4 TSC22D1 TSEN54 TSKU TSNAX TSPAN32 TSPAN7 TSTD1 TTC23 TTC31 TTC39C TTC7A TTC8 TUBB TUBB2A TUBB3 TUBB4B TUG1 TUSC3 TWF1 TXN TYRP1 TYSND1 U2SURP UBALD1 UBALD2 UBAP2L UBE2M UBR4 UBXN10 UBXN2A UNC5B UNC93B1 UQCRQ USP22 USP3 USP31 USP34 USP46 USP5 USP53 USP54 UTP11 UTP3 VAMP2 VAPA VCAN VEZF1 VEZT VIPR1 VPS13C VPS25 VPS26C VPS33B VPS41 VSTM2L WDFY2 WDR31 WDR36 WDR37 WDR4 WDR54 WDR86 WDR90 WNK1 WNT10B WSCD2 WWC3 XPO1 YES1 YJEFN3 YME1L1 YPEL3 YTHDC1 YWHAZ ZBBX ZBTB2 ZBTB20 ZBTB5 ZCCHC17 ZDHHC2 ZDHHC23 ZDHHC24 ZDHHC8 ZFHX3 ZFP36L1 ZFP36L2 ZFP69B ZFR2 ZFYVE28 ZIK1 ZMYM6 ZMYND10 ZMYND8 ZNF217 ZNF227 ZNF274 ZNF276 ZNF302 ZNF334 ZNF33A ZNF345 ZNF346 ZNF382 ZNF385D ZNF397 ZNF430 ZNF436 ZNF438 ZNF443 ZNF496 ZNF507 ZNF527 ZNF544 ZNF555 ZNF584 ZNF593 ZNF618 ZNF621 ZNF652 ZNF777 ZNF81 ZNF83 ZNRD2 ZRANB3 ZWILCH ZXDC

Column: media-1.xlsx-GSE118553-Gene_symbol_1
Caption: infection causes profound transcriptomic changes in comparson to the AD patient cohort (Figure 1, **Supplementary file 1**)
Genes (620): ABCC11 ABCC5 ABHD15 ACOT11 ACP4 ACTA1 ACVR1B ADAD2 ADAM28 ADAMTS1 ADAMTS14 ADCY7 ADH1A AEBP1 AIFM3 AIM2 AK4 AK6 ALDH18A1 ALMS1 AMBN AMIGO1 ANTXR1 AP2B1 AP2S1 AP4E1 APEX1 APLNR APLP2 APOE ARAF ARB2A ARFGEF2 ARHGAP11B ARHGAP19 ARHGAP30 ARHGEF39 ARL14EP ARL5A ARRB2 ARSI ARX ASCL1 ATAT1 ATG10 ATG4D ATP1A1 ATP2A2 ATP2B2 ATXN2L B4GALT1 B4GALT3 BAALC BAG3 BANF1 BBOX1 BBS5 BCDIN3D BCOR BLOC1S5 BMERB1 BMP5 BNIP2 BRAF BRD4 BRI3 BRPF1 C19orf33 C1QTNF5 C1orf162 C2CD2L CACNA1H CALD1 CALHM1 CAMKK1 CAPNS1 CARTPT CASP14 CAVIN1 CBS CCDC102A CCDC184 CCDC59 CCDC9B CCL21 CCND1 CCNYL1 CD14 CD200 CD3D CD44 CD74 CDC25C CDH23 CDIN1 CDV3 CDY2B CFLAR CGREF1 CHST6 CHST7 CITED1 CKLF CLDN15 CMTM1 CNN2 CNRIP1 COL22A1 COLEC11 COLEC12 COMTD1 CPLX1 CPNE3 CPNE5 CPXM1 CPZ CRHR2 CSF1R CST9 CT47A6 CTDSP2 CTNS CTSH CYP4F12 DAP DAW1 DBI DCN DDIT4 DDX39A DEDD DHRS11 DHRS9 DIP2A DIRAS1 DLGAP1 DNAJC11 DNALI1 DNM3 DOC2B DOLPP1 DPPA3 DRD3 DSP DST DTWD1 DUOX1 DUS3L DUSP1 EBLN2 EDNRB EDRF1 EEF1A1 EEF1B2 EFEMP2 ELK1 ELMO1 EML1 EMP3 ESX1 ETV4 EXOSC6 EYS FAM107A FAM13A FAM181B FAM43A FAT1 FBL FBLN1 FBLN7 FBXL14 FBXL6 FCGR2A FCGRT FCSK FGFRL1 FIRRM FJX1 FNBP1L FOXD1 FOXD2 FOXN3 FTO FXYD2 FXYD5 G3BP1 GABBR1 GABRG1 GAD2 GAPT GARIN2 GAS1 GATM GCC2 GCNT3 GDF1 GFAP GLIS3 GNA13 GOLGA1 GPAA1 GPAT2 GPATCH11 GPCPD1 GPR174 GPR26 GPR3 GRAMD1A GSDMD GSTA3 GSTT1 GSX2 GUCD1 GXYLT1 H1-3 H2AB1 H2AC14 H2AX H2BC12 H3C6 HAUS8 HBP1 HBQ1 HCAR3 HDAC1 HEBP1 HEBP2 HERC5 HES1 HIGD1B HIVEP1 HJURP HLA-DMB HLA-DRA HPCA HSD17B14 HTR1B ICAM2 ICE2 ID1 IFT74 IGDCC4 IGFBP5 IKZF5 INPPL1 INS-IGF2 INSL3 INTS8 IP6K2 IQCK IRAK3 IRF2BP2 IRF4 IST1 ITGB2 ITGB5 KANSL2 KAT2B KAT5 KCNJ16 KCNMA1 KLF2 KLF4 KLHL13 KLHL35 KLK15 KLKB1 KRT34 KRTAP13-4 KTN1 LAMB2 LAMB4 LAT LAT2 LCMT2 LCP1 LDLRAD2 LHX4 LIAT1 LIPT1 LLPH LOXL2 LRRC3C LRRC70 LRRC75B LRTOMT LYNX1 LYST LYVE1 LZTS2 MAGEA11 MAGED1 MAJIN MAML3 MANSC4 MAP3K1 MAPK10 MAPK7 MAU2 MAX MBLAC2 MC4R MED8 MEF2A METTL13 METTL18 MFAP4 MGARP MGP MGST1 MLST8 MME MOB3A MOB3C MOBP MRGPRX3 MRPL2 MRPL30 MRPL43 MRPS12 MS4A6A MSRB3 MYL12A MYO1C MYRIP NAT16 NBPF10 NBPF6 NCALD NDP NDST4 NEURL4 NFIA NFIB NHERF1 NICOL1 NIN NINL NIPBL NKPD1 NLRC4 NLRP1 NME4 NOL8 NR2F1 NUDT1 NUDT6 NUP155 NUPR1 NWD1 ODAD3 ONECUT2 OR10R2 OR13C9 OR7E24 OR8B2 OR8U9 OR9Q1 OTULIN P2RY10 PACSIN3 PAEP PAFAH1B3 PAN2 PARP10 PBX1 PBX2 PCBP2 PCDHB11 PCID2 PCSK4 PDE1B PDE5A PDILT PELI2 PERP PFKL PFN2 PHACTR4 PHB1 PHF11 PHGDH PHKG1 PI4K2B PIANP PIAS3 PIK3AP1 PIK3R2 PINX1 PIP5K1B PKD2L1 PKNOX2 PKP3 PLCG1 PLEC PLEKHH2 PLEKHM2 PLXNB1 PNKD PNLIPRP2 POLR3H PPIL4 PPM1M PREB PRELP PRKAR1A PRKX PRMT2 PRPF39 PRR16 PRR23A PRR35 PSD2 PSMC4 PTBP3 PTGFRN PTK7 PTPN3 PTPRN PTRH2 PTTG1IP RAB23 RAB2A RAB33B RAB43 RAD17 RAD9B RAMP1 RAP1GDS1 RAPH1 RASAL2 RASL12 RBCK1 RBFOX1 RBM48 RBM7 RBMS2 RBMY1E RDH5 REG3G RFPL4A RHOC RHOQ RIMKLB RLIM RMI2 RNF207 RNF34 RNFT2 RPH3A RPL12 RPL26 RPL30 RPL35A RPL37A RPL39 RPLP1 RPP25 RPS15A RPS27L RPS29 RPTOR RUMY2 SAMSN1 SASS6 SCAF11 SCHIP1 SCML1 SDHC SELENOH SELENOK SETD9 SFRP2 SFRP4 SH2D5 SHD SHF SHROOM2 SIDT1 SIGLEC15 SIGLEC7 SLC13A4 SLC15A3 SLC16A14 SLC16A3 SLC16A7 SLC22A6 SLC25A29 SLC30A4 SLC35A2 SLC37A1 SLC38A2 SLC39A11 SLC47A1 SLC4A8 SLC5A9 SLC6A12 SLITRK1 SLITRK2 SMAD4 SMARCD3 SMCO2 SNAI2 SNAP23 SNCB SNX24 SOCS4 SON SPACA6 SPAG16 SPATA17 SPG7 SPOUT1 SPRY4 SPTLC3 SPTSSB SSTR3 STAC STMN1 STRC STXBP1 STXBP4 SYNGR1 SYNJ1 SYS1 SYTL4 TAB2 TAF1 TARP TBC1D31 TBPL2 TBX18 TCAIM TCERG1L TCF20 TEAD1 TEAD2 TEX9 TFAP2B TGM6 THRAP3 TIA1 TIMM50 TINAG TJP2 TLN2 TLR6 TMED1 TMED9 TMEM109 TMEM115 TMEM119 TMEM14C TMEM177 TMEM232 TMEM38A TMEM69 TMPRSS3 TMT1A TMX1 TNFSF12 TNS3 TOB1 TOP1MT TP53I3 TPTE2 TRAM1 TRIL TRIM27 TRIM35 TRIM37 TRIM45 TRIM47 TRIM51 TRIM71 TRIM8 TRIOBP TRPM8 TSC22D1 TSC22D3 TSGA10 TSHR TTC32 TTC38 TXLNA TYROBP UCN USH2A USP13 USP17L29 VAMP1 VAMP2 VAPB VEGFB VN1R2 VPS26C VSIG2 VWA5B1 WASF1 WASHC1 WDR17 WFS1 XPO5 XRCC6 XRN2 YES1 YJEFN3 ZBTB20 ZC3HAV1L ZG16 ZKSCAN5 ZNF284 ZNF322 ZNF473 ZNF74 ZNF780B ZNRF2 ZPLD1 ZZEF1

Column: media-1.xlsx-Robust_AD_genes-Name
Caption: infection causes profound transcriptomic changes in comparson to the AD patient cohort (Figure 1, **Supplementary file 1**)
Genes (43): ABCC12 ADAD2 ADCYAP1 BDNF CA10 CAMK4 CAP2 CARTPT CBLN4 CHML CRH CRYM EGR1 FBLN7 GAD1 GAD2 GNG3 GPR26 GSTT1 HSPB3 MAL2 MCHR1 NCALD NEUROD6 NRSN1 NRXN3 OLFM3 PAK1 PNKD PPEF1 RAE1 RBM3 RPH3A RPS4Y1 RTF1 SCN3B SLN SST SSTR1 STYK1 SVOP SYT1 VIP

Column: media-1.xlsx-Robust_AD_genes-Name_1
Caption: infection causes profound transcriptomic changes in comparson to the AD patient cohort (Figure 1, **Supplementary file 1**)
Genes (41): ADAM33 AEBP1 ANKIB1 APLNR C5AR1 CASP1 CD44 CD74 CLCA4 CSF1R CXCR4 DDIT4 DUSP1 EMP3 EMX2 FCGR2A FXYD5 GAS1 GFAP HLA-DMB HLA-DPA1 HLA-DRA HLA-DRB3 IL17RB INS-IGF2 IRX3 KLF4 LATS2 LRP4 MGP MS4A6A MYOT NWD1 OR7A5 PDK4 SLC25A46 SLC38A2 TAC1 TEAD2 TMPRSS3 ZNF621

Column: media-1.xlsx-Hub_genes-symbol; media-1.xlsx-Hub_genes-Unnamed_12; media-1.xlsx-Tissue_expression_of_hub_genes-Unnamed_1
Caption: infection causes profound transcriptomic changes in comparson to the AD patient cohort (Figure 1, **Supplementary file 1**)
Genes (10): ADCYAP1 BDNF CRH CXCR4 GAD1 GAD2 GFAP NEUROD6 SST VIP

Column: media-1.xlsx-Hub_genes-_TF-Label
Caption: infection causes profound transcriptomic changes in comparson to the AD patient cohort (Figure 1, **Supplementary file 1**)
Genes (114): ADCYAP1 AR ASH2L ASXL1 BACH1 BDNF BMI1 CCND1 CEBPB CREB1 CRH CTCF CTNNB1 CUX1 CXCR4 DACH1 DROSHA E2F1 E2F4 EED EGR1 ELK1 EOMES EP300 ETS2 EWSR1 EZH2 FLI1 FOXA2 FOXO3 FOXP2 GAD1 GAD2 GATA1 GATA2 GATA3 GFAP HTT IRF1 JARID2 JUN KDM5B KLF1 KLF4 LMO2 MEIS1 MTF2 MYB MYBL2 MYC NACC1 NANOG NEUROD6 NR0B1 OLIG2 PAX3 PAX6 PBX1 PDX1 PHC1 PHF8 POU3F2 POU5F1 PPARD PPARG PRDM14 RAD21 RCOR1 RCOR3 RELA REST RNF2 RUNX1 RUNX2 SALL4 SCLY SETDB1 SIN3A SIN3B SMAD2 SMAD3 SMAD4 SMARCA4 SOX11 SOX17 SOX2 SPI1 SREBF1 SRY SST STAT3 SUZ12 TAL1 TBP TBX3 TCF3 TCF4 TET1 TFAP2A TFAP2C TFCP2L1 TP53 TP63 TRIM28 VDR VIP WT1 YAP1 YY1 ZFP42 ZIC3 ZNF217 ZNF281 ZNF652

Column: media-1.xlsx-Hub_genes-_TF-21
Caption: infection causes profound transcriptomic changes in comparson to the AD patient cohort (Figure 1, **Supplementary file 1**)
Genes (5): BMI1 REST SIN3B STAT3 SUZ12
